Gene lists read by software from the paper's tables and supplementary files (Rummagene). Names were converted to human gene symbols, whatever the organism studied; row order is not kept.

Genes (11): CD6, CD2, SLC25A5, C7, CD4, CD1A, C6, C5, C3, C4A, C2
Column: 330_2022_Article_8721.nxml--Unnamed_0
Caption: of the cervicothoracic spine (Fig. 6). The cut-off values for osteoporosis peaked at C4 (**2**)  Coefficients of determination (r2), linear regression equations, and vBMD thresholds for osteoporosis and osteopenia for each vertebra (C2–T12) in mg/mlC2C3C4C5C6C7T1T2T3T4T5T6T7T8T9T10T11T12

Paper: PMC9381469
